Gene lists read by software from the paper's tables and supplementary files (Rummagene). Names were converted to human gene symbols, whatever the organism studied; row order is not kept.

Genes (9): ABCA4, DRD2, FOXP1, GABRA5, HLA-DQB1, IGSF21, MRPS33, RBFOX1, TRPV3
Column: nutrients-17-02983.nxml-Table_3-Gene_Names

Paper: PMC12472948
